Paper: PMC8857049 (part 2 of 4)
Source: Rummagene, which extracts columns of genes from supplementary tables. Genes are given as human symbols even where the study used another organism, and not in the table's order.

Column: NIHMS1775332-supplement-Supplementary_Table_2.xlsx-tauP301L_interactors_AP-MS-Gene
Caption: >600 distinct biotinylated tyrosine residues on Tau- and tubulin-associated proteins (Figures 3A and 3B; **Table S2**)
Genes (1547): A1BG A2M AARS1 AASDHPPT ABAT ABI1 ABI2 ABLIM1 ABLIM2 ABLIM3 ACAA2 ACACA ACAP2 ACAT1 ACAT2 ACLY ACO2 ACOT7 ACP1 ACSBG1 ACSL3 ACSL4 ACSL6 ACTB ACTBL2 ACTC1 ACTG1 ACTL6B ACTN1 ACTN4 ACTR1A ACTR2 ACTR3 ADD1 ADD2 ADD3 ADGRG1 ADH5 ADRM1 AFDN AFP AGAP1 AGAP3 AGK AGPS AHCY AHCYL1 AHCYL2 AHSA1 AHSG AIFM1 AK1 AKR1B1 AKR1C1 AKR7A2 AKT2 ALB ALCAM ALDH1A1 ALDH1B1 ALDH1L1 ALDH2 ALDH4A1 ALDH5A1 ALDH6A1 ALDH7A1 ALDH9A1 ALDOA ALDOC ALYREF AMPD2 AMPH ANK2 ANKFY1 ANO6 ANP32A ANXA1 ANXA2 ANXA5 ANXA6 AP1B1 AP1G1 AP1M1 AP2A1 AP2A2 AP2B1 AP2M1 AP2S1 AP3B2 AP3D1 AP3M1 AP3S1 APBA1 APEX1 API5 APP ARCN1 ARF1 ARF4 ARHGAP12 ARHGAP21 ARHGAP35 ARHGDIA ARL1 ARL3 ARL6IP5 ARL8A ARPC1A ARPC2 ARPC3 ARPC4 ARPC5 ARPC5L ARPP19 ASAH1 ATAD1 ATAT1 ATIC ATL1 ATOX1 ATP1A1 ATP1A2 ATP1A3 ATP1B1 ATP1B2 ATP1B3 ATP2A2 ATP2B1 ATP5F1A ATP5F1B ATP5F1C ATP5F1D ATP5IF1 ATP5ME ATP5MF ATP5MG ATP5MK ATP5PB ATP5PD ATP5PF ATP5PO ATP6V0A1 ATP6V0C ATP6V0D1 ATP6V1A ATP6V1B2 ATP6V1C1 ATP6V1D ATP6V1E1 ATP6V1G1 ATP6V1G2 ATP6V1H ATP8A1 ATP8B3 ATXN10 BABAM2 BASP1 BCAP31 BCLAF1 BIN1 BLMH BNC1 BOLA2 BRK1 BUB3 BUD31 BZW1 C19orf53 C1QBP C3 CACNA2D1 CADM1 CADM2 CADM3 CADM4 CADPS CALB1 CALD1 CALM3 CALML5 CALR CALU CAMK2B CAMKV CAMSAP3 CAND1 CANX CAP1 CAP2 CAPN1 CAPN2 CAPNS1 CAPRIN1 CAPZA1 CAPZA2 CAPZB CARHSP1 CARM1 CARS1 CASK CASKIN1 CBLN1 CBX3 CBX5 CCDC124 CCDC6 CCT2 CCT3 CCT4 CCT5 CCT6A CCT6B CCT7 CCT8 CD200 CD276 CD81 CD99L2 CDC37 CDC42 CDC5L CDH2 CDIPT CDK5 CDS2 CDV3 CEND1 CEP15 CEP170 CEP41 CFL1 CGN CHCHD1 CHMP1A CHMP5 CHP1 CHTOP CIRBP CISD1 CKAP4 CKAP5 CKB CKMT1A CLASP1 CLASP2 CLIP2 CLPTM1 CLTC CMAS CMC1 CNBP CNDP2 CNN3 CNP CNR1 CNRIP1 CNTFR CNTN1 CNTNAP2 COL18A1 COPA COPB1 COPB2 COPG1 COPRS COPS2 COPS3 COPS4 COPS5 COPS6 COPS7A COPS8 CORO1A CORO1B CORO1C CORO2B COX4I1 COX5A COX5B COX6B1 COX6C COX7A2 COX7C COXFA4 CP CPE CPNE3 CPSF6 CPSF7 CRACD CRIP2 CRIPT CRKL CRMP1 CRYM CS CSDE1 CSE1L CSNK1A1 CSNK1D CSNK2A1 CSNK2B CSRP1 CSTB CTBP2 CTNNA1 CTNNA2 CTNNB1 CTNND1 CTNND2 CTSD CTTN CUL1 CUL2 CXADR CXCL12 CYB5A CYB5B CYB5R3 CYC1 CYCS CYFIP2 CYRIA DAD1 DAG1 DBN1 DCD DCLK1 DCTN2 DCTN5 DCX DDAH1 DDAH2 DDB1 DDOST DDX1 DDX17 DDX19A DDX39B DDX3X DDX42 DDX5 DDX6 DEFB126 DEK DENR DHCR7 DHRS7 DHX15 DHX36 DHX38 DHX9 DIABLO DLG1 DMD DMTN DMXL2 DNAJA1 DNAJA2 DNAJA4 DNAJB11 DNAJB2 DNAJC5 DNAJC6 DNAJC8 DNM1 DNM1L DNM2 DNM3 DNPEP DPP7 DPYSL2 DPYSL3 DPYSL4 DPYSL5 DRG1 DSG1 DSP DSTN DYNC1H1 DYNC1I2 DYNLL1 DYNLL2 DYNLRB1 ECH1 ECHS1 EDF1 EDIL3 EEF1A1 EEF1A2 EEF1B2 EEF1D EEF1E1 EEF1G EEF2 EFHD2 EHD1 EHD2 EIF1 EIF1AX EIF2B4 EIF2S1 EIF2S2 EIF2S3 EIF3A EIF3B EIF3C EIF3D EIF3E EIF3F EIF3G EIF3H EIF3I EIF3J EIF3K EIF3L EIF3M EIF4A1 EIF4A2 EIF4B EIF4E EIF4G1 EIF4G2 EIF4H EIF5 EIF5A EIF5B ELAVL2 ELAVL4 ELOB ELOC EMC2 EMC8 EML4 ENAH ENO1 ENO2 ENO3 ENY2 EPB41 EPB41L1 EPB41L2 EPB41L3 EPHB2 ERC1 ERGIC1 ERH ERP29 ERP44 ETFA EWSR1 EZR FABP5 FABP7 FAM32A FARP1 FARSA FARSB FASN FAU FBL FBLL1 FBXO2 FBXO21 FDPS FH FHL1 FKBP1A FKBP2 FKBP3 FKBP4 FLG2 FLII FLNA FLNB FLNC FN3K FNBP1L FRG1 FSCN1 FSD1 FUS FXR1 FXYD6 FXYD7 G3BP1 G3BP2 G6PD GABARAPL2 GANAB GAP43 GAPDH GAR1 GC GDA GDAP1 GDAP1L1 GDI1 GDI2 GDPD1 GET3 GFAP GIT1 GJA1 GLG1 GLIPR2 GLO1 GLRX3 GLUD1 GLUL GLYR1 GNA11 GNA13 GNA14 GNAI1 GNAI2 GNAI3 GNAO1 GNAQ GNAS GNAZ GNB1 GNB2 GNG2 GNG5 GNPDA2 GOSR2 GOT1 GOT2 GPC2 GPD2 GPHN GPI GPM6A GPM6B GPS1 GPX4 GRB2 GSK3B GSN GSPT1 GSPT2 GSTA3 GSTA5 GSTM1 GSTM5 GSTP1 GTF2B GTF2F2 GTF2I H1-0 H1-10 H1-2 H2AC14 H2AC20 H2AZ2 H2BC14 H2BC21 H2BC26 H3-3A H4C1 HABP4 HACD3 HADHA HADHB HAGH HBA1 HBB HDGF HDGFL3 HDHD2 HDX HEPACAM HGS HINT1 HINT3 HIP1 HK1 HMGA1 HMGA2 HMGB1 HMGB3 HMGCS1 HMGN1 HMGN2 HMGN4 HNRNPA0 HNRNPA1 HNRNPA2B1 HNRNPA3 HNRNPC HNRNPD HNRNPDL HNRNPF HNRNPH1 HNRNPH2 HNRNPH3 HNRNPK HNRNPL HNRNPM HNRNPR HNRNPU HNRNPUL2 HOMER1 HP1BP3 HPCAL1 HRAS HRNR HSD17B10 HSD17B12 HSD17B4 HSDL1 HSP90AA1 HSP90AB1 HSP90B1 HSPA12A HSPA12B HSPA1B HSPA4 HSPA4L HSPA5 HSPA6 HSPA8 HSPA9 HSPB1 HSPD1 HSPE1 HSPH1 HTATSF1 HTRA1 HYOU1 IDH1 IDH2 IDH3A IDH3B IER5L IGF2BP1 IGHMBP2 ILF2 ILF3 IMPDH2 INA IPO5 IPO7 IPO9 IRGQ ISLR2 ISYNA1 ITGB1 ITIH2 IVNS1ABP JAK1 JAKMIP1 JPT1 JUP KATNA1 KATNAL2 KCTD12 KDELR1 KDM6A KHDRBS1 KHSRP KIF1A KIF21A KIF21B KIF2A KIF3A KIF3B KIF5B KIF5C KIT KLC1 KLC2 KLC4 KNG1 KPLCE KPNA3 KPNB1 KRAS KRT1 KRT10 KRT14 KRT16 KRT2 KRT5 KRT6A KRT9 L1CAM LAMA1 LAMP1 LAMTOR5 LANCL1 LANCL2 LAP3 LARP1 LASP1 LDHA LDHB LETM1 LGALS1 LIMA1 LIN7A LIN7C LINGO1 LLGL1 LMNB2 LPCAT1 LRPAP1 LRPPRC LRRC47 LRRC59 LRRFIP1 LRRFIP2 LSAMP LSM12 LSM14A LSM14B LSM3 LSM4 LTF LUC7L2 LUC7L3 MACROD2 MACROH2A2 MAGEA4 MAGED2 MANF MAOA MAOB MAP1B MAP1LC3A MAP1LC3B MAP2 MAP2K2 MAP3K7 MAP4 MAP4K4 MAP6 MAP7 MAP7D2 MAPK1 MAPKAPK5 MAPRE1 MAPRE2 MAPRE3 MAPT MARCKS MARCKSL1 MARK3 MAT2A MATR3 MBLAC2 MBP MCRIP1 MCTP1 MCTS1 MDH1 MDH2 ME1 ME2 MFAP1 MGST1 MGST3 MIF MLEC MOB2 MORF4L1 MORF4L2 MPC2 MPP2 MPRIP MPZL1 MRPL14 MRPL16 MRPL33 MRPL34 MRPL46 MRPL48 MRPL55 MRPL9 MSN MT-ATP6 MT-CO2 MT1E MT1F MTCH2 MTCL3 MTIF3 MTMR1 MTMR14 MTPN MXRA7 MYH10 MYH14 MYH2 MYH9 MYL1 MYL12A MYL6 MYO18A MYO1B MYO1D MYO5A MYO5C MYO6 NAA15 NACA NAP1L1 NAP1L4 NAPA NAPB NAPG NARS1 NCAM1 NCAM2 NCDN NCKAP1 NDFIP1 NDRG2 NDRG4 NDUFA13 NDUFA5 NDUFA9 NDUFAB1 NDUFB10 NDUFB3 NDUFB9 NDUFS1 NDUFS3 NDUFS4 NDUFS5 NEBL NECAP1 NECTIN1 NEDD4L NEDD8 NEFL NEFM NEO1 NF2 NFASC NID1 NIPSNAP1 NIPSNAP2 NIPSNAP3A NLGN4Y NME1 NME2 NNT NONO NOVA1 NPEPPS NPM1 NPTN NQO1 NRBP1 NRCAM NRXN1 NRXN2 NSF NSFL1C NT5C2 NTM NUCB1 NUCLEOLIN NUDC NUDT21 NUDT3 NUMB NUTF2 OAT OCIAD2 ODR4 OGA OLA1 OPA1 OPLAH OPTN OTUB1 OXCT1 OXSR1 P4HB PA2G4 PABPC1 PACS1 PAFAH1B1 PAFAH1B2 PAFAH1B3 PAICS PAK2 PALM PARK7 PARP1 PBDC1 PC PCBP1 PCBP2 PCDH1 PCDH10 PCDH7 PCDHGB5 PCMT1 PCP4 PCYOX1 PDAP1 PDCD6 PDGFA PDHA1 PDHB PDIA3 PDIA6 PDLIM4 PEA15 PEBP1 PELO PEPD PFDN1 PFDN2 PFDN5 PFKFB2 PFKFB3 PFKL PFKM PFKP PFN1 PFN2 PGAM1 PGD PGK1 PGM1 PGM2L1 PGM3 PGPEP1 PGRMC1 PHB1 PHB2 PHGDH PHYHIPL PIAS4 PIN1 PIN4 PIP4K2A PIP4K2B PIP4P2 PIP5K1A PIP5K1C PITHD1 PITPNA PKM PLCB1 PLCB4 PLD3 PLEC PLP1 PLPP3 PLPPR3 PLXNA1 PLXNA4 PNP POLDIP3 POR PPA1 PPFIA3 PPIA PPIB PPIL1 PPIP5K2 PPM1A PPM1B PPM1E PPP1CA PPP1CB PPP1CC PPP1R12A PPP1R2B PPP1R3D PPP1R9B PPP2CA PPP2R1A PPP2R2A PPP2R5D PPP2R5E PPP3CA PPP3CB PPP3R1 PPP5C PRAF2 PRDX1 PRDX2 PRDX3 PRDX4 PRDX5 PRDX6 PRKACA PRKACB PRKAR2A PRKAR2B PRKCB PRKCSH PRMT1 PRMT5 PRNP PRPF31 PRPS1 PRRT2 PRSS3 PRXL2A PSAT1 PSIP1 PSMA1 PSMA2 PSMA3 PSMA4 PSMA5 PSMA6 PSMA7 PSMB1 PSMB2 PSMB3 PSMB4 PSMB5 PSMB6 PSMB7 PSMC1 PSMC2 PSMC3 PSMC4 PSMC5 PSMC6 PSMD1 PSMD10 PSMD11 PSMD12 PSMD13 PSMD14 PSMD2 PSMD3 PSMD4 PSMD6 PSMD7 PSMD8 PSME1 PSPC1 PTBP1 PTGES3 PTMA PTMS PTN PTP4A1 PTPN11 PTPN5 PTPRS PTS PUF60 PURA PURB PYCR1 PYGB QKI RAB10 RAB11A RAB11B RAB13 RAB14 RAB18 RAB1A RAB1B RAB21 RAB22A RAB23 RAB2A RAB35 RAB3A RAB3C RAB3D RAB5A RAB5B RAB5C RAB6A RAB6B RAB7A RABGAP1 RAC1 RAC3 RACK1 RAD23B RALA RAN RANBP1 RAP1A RAP1B RAP1GAP RAP1GDS1 RARS1 RBBP4 RBIS RBM10 RBM3 RBM39 RBM6 RBMX RBP1 RBX1 RCN1 RCN2 RDH11 RDX REEP1 RHOA RHOB RHOC RNH1 RO60 ROBO1 ROBO2 ROGDI RPL10 RPL10A RPL11 RPL12 RPL13 RPL13A RPL14 RPL15 RPL17 RPL18 RPL18A RPL21 RPL22 RPL22L1 RPL23 RPL23A RPL24 RPL26 RPL27 RPL27A RPL28 RPL29 RPL3 RPL30 RPL31 RPL32 RPL34 RPL35 RPL35A RPL36 RPL37A RPL38 RPL4 RPL5 RPL7 RPL7A RPL8 RPL9 RPLP0 RPLP1 RPLP2 RPN1 RPN2 RPP38 RPS10 RPS11 RPS12 RPS13 RPS14 RPS15 RPS15A RPS16 RPS17 RPS18 RPS19 RPS2 RPS20 RPS21 RPS23 RPS24 RPS25 RPS26 RPS27 RPS27A RPS27L RPS28 RPS29 RPS3 RPS3A RPS4X RPS5 RPS6 RPS7 RPS8 RPS9 RPSA RTCB RTN1 RTN3 RTN4 RTRAF RUFY3 RUVBL1 RUVBL2 S100A13 S100A16 S100A6 S100B SACM1L SAE1 SAFB SARNP SART1 SBDS SBF1 SCAMP1 SCAMP3 SCAMP5 SCARB2 SCCPDH SCD SCRN1 SCYL2 SDHB SEC13 SEC22B SEC23A SEC24C SEC31A SEC61B SEC62 SEC63 SELENOH SELENOI SEMA6D SEPTIN11 SEPTIN2 SEPTIN3 SEPTIN4 SEPTIN5 SEPTIN6 SEPTIN7 SEPTIN8 SEPTIN9 SERBP1 SERF2 SERPINE2 SERPINH1 SESTD1 SET SF1 SF3A2 SF3B6 SFN SFPQ SFRP1 SFXN1 SFXN3 SFXN5 SGTA SH3GL2 SH3GLB1 SH3GLB2 SHOC2 SHROOM3 SHTN1 SKP1 SLAIN2 SLC1A2 SLC1A3 SLC25A1 SLC25A11 SLC25A12 SLC25A13 SLC25A22 SLC25A3 SLC25A4 SLC25A5 SLC25A6 SLC27A1 SLC2A1 SLC39A6 SLC3A2 SLC4A4 SLIRP SMAP1 SMU1 SNAP25 SNAP91 SNCA SNCB SNCG SND1 SNPH SNRNP70 SNRPA SNRPC SNRPD1 SNRPD2 SNRPD3 SNRPE SNRPF SNRPG SNRPN SNU13 SNX2 SNX5 SOD1 SORBS1 SPARC SPCS2 SPCS3 SPECC1L SPIN1 SPIN2B SPIN3 SPIN4 SPINDOC SPTAN1 SPTBN1 SPTBN2 SPTBN4 SRC SRGAP2 SRI SRP14 SRP72 SRP9 SRRT SRSF1 SRSF2 SRSF3 SRSF7 SSB SSBP1 SSR4 ST13 STAM STAT3 STIP1 STK31 STK38 STK38L STMN1 STMN2 STRAP STT3A STT3B STX12 STX1A STX1B STX7 STXBP1 SUB1 SUCLA2 SUCLG1 SUMO2 SUPT16H SV2A SV2B SYN1 SYNCRIP SYNGR3 SYNJ1 SYNPO2 SYNRG SYP SYT1 SYT2 SYT5 SYT6 SYT7 TAB1 TAB2 TAB3 TAF15 TAGLN TAGLN3 TALDO1 TAOK1 TARDBP TARS1 TBC1D10B TBC1D17 TBC1D24 TBCA TBCB TCP1 TECR TF TFAM TFG TFRC THRAP3 THSD7A TIMM13 TIMM44 TJP1 TJP2 TJP3 TKT TLE3 TLN1 TMA7 TMED10 TMED2 TMED4 TMED5 TMED7 TMED9 TMEFF1 TMEM258 TMEM33 TMEM35A TMEM43 TMOD2 TMOD3 TMPO TMPRSS13 TMSB10 TMSB4X TMX4 TNIK TNPO1 TNPO2 TNRC6B TOMM20 TOMM22 TOMM70 TOP1 TOP3A TP53I11 TPD52 TPI1 TPM1 TPM2 TPM3 TPM4 TPP2 TPPP TRA2A TRAP1 TRIM2 TRIM21 TRIM23 TRIM28 TRIM3 TRIO TRMT10C TSC22D1 TSLIG3B TSN TTC9 TTLL11 TTN TUBA1A TUBA1B TUBA1C TUBA4A TUBB TUBB2A TUBB2B TUBB3 TUBB4A TUBB4B TUBB6 TUBB8 TUFM TWF1 TXN TXNDC12 TXNDC5 TXNL1 TYMS U2AF1 U2AF2 UBA1 UBA52 UBAP2L UBE2D2 UBE2L3 UBE2M UBE2N UBE2O UBE2V2 UBQLN1 UBQLN2 UBXN1 UCHL1 UGGT1 UGP2 UQCR10 UQCRB UQCRC1 UQCRC2 UQCRH USO1 USP14 USP15 USP5 VAMP2 VAMP3 VANGL2 VAPA VAPB VAT1 VAT1L VBP1 VCL VCP VDAC1 VDAC2 VDAC3 VIM VPS16 VPS26B VPS28 VPS29 VPS33A VPS35 VPS45 VTA1 WARS1 WASF1 WASF3 WBP11 WDR1 WDR17 WDR37 WDR47 WDR7 WDR77 XPNPEP1 XPO1 XPO6 XPO7 XRCC5 XRCC6 YARS1 YBX1 YKT6 YWHAB YWHAE YWHAG YWHAH YWHAQ YWHAZ ZC2HC1A ZC3H15 ZNF706 ZRANB2

Column: NIHMS1775332-supplement-Supplementary_Table_2.xlsx-N-APEX_tau_AP-MS_tauWT-Gene
Caption: >600 distinct biotinylated tyrosine residues on Tau- and tubulin-associated proteins (Figures 3A and 3B; **Table S2**)
Genes (1683): A1BG A2M AARS1 AASDHPPT ABAT ABHD16A ABI1 ABI2 ABLIM1 ABLIM2 ACAA2 ACACA ACADVL ACAP2 ACAT1 ACAT2 ACLY ACO2 ACOT7 ACOT9 ACP1 ACSBG1 ACSL3 ACSL4 ACSL6 ACTA2 ACTB ACTBL2 ACTC1 ACTG1 ACTL6B ACTN1 ACTN4 ACTR1A ACTR1B ACTR2 ACTR3 ADD1 ADD2 ADD3 ADH5 ADRM1 AFAP1 AFDN AFG3L2 AFP AGAP1 AGAP3 AGK AGO1 AGPS AHCY AHCYL1 AHNAK AHSA1 AHSG AIFM1 AK1 AKR1B1 AKR1C1 AKR7A2 AKT2 ALB ALCAM ALDH1A1 ALDH1B1 ALDH1L1 ALDH2 ALDH4A1 ALDH5A1 ALDH6A1 ALDH7A1 ALDH9A1 ALDOA ALDOC ALYREF AMPD2 AMPH ANK2 ANK3 ANKFY1 ANO6 ANP32A ANXA1 ANXA2 ANXA5 ANXA6 AP1B1 AP1G1 AP1M1 AP2A1 AP2A2 AP2B1 AP2M1 AP2S1 AP3B2 AP3D1 AP3M1 AP3S1 APBA1 APEX1 API5 APP ARCN1 ARF1 ARF4 ARF5 ARHGAP12 ARHGAP21 ARHGAP23 ARHGAP35 ARHGDIA ARHGEF7 ARL1 ARL3 ARL6IP1 ARL6IP5 ARL8A ARPC1A ARPC2 ARPC3 ARPC4 ARPC5 ARPP19 ASAH1 ATAD1 ATAT1 ATIC ATL1 ATOX1 ATP1A1 ATP1A2 ATP1A3 ATP1B1 ATP1B2 ATP1B3 ATP2A2 ATP2B1 ATP5F1A ATP5F1B ATP5F1C ATP5F1D ATP5IF1 ATP5ME ATP5MF ATP5MG ATP5MK ATP5PB ATP5PD ATP5PF ATP5PO ATP6V0A1 ATP6V0C ATP6V0D1 ATP6V0D2 ATP6V1A ATP6V1B2 ATP6V1C1 ATP6V1D ATP6V1E1 ATP6V1G1 ATP6V1G2 ATP6V1H ATP8A1 ATP8B3 ATXN10 BAG3 BANF1 BASP1 BCAP31 BCLAF1 BCS1L BIN1 BLMH BNC1 BOLA2 BRK1 BRSK1 BTF3 BUB3 BUD31 BZW1 C19orf53 C1QBP C3 C4B CACNA2D1 CADM1 CADM2 CADM3 CADM4 CADPS CALB1 CALD1 CALM3 CALR CALU CAMK2B CAMK2D CAMKV CAMSAP3 CAND1 CANX CAP1 CAP2 CAPN1 CAPN2 CAPNS1 CAPRIN1 CAPZA1 CAPZA2 CAPZB CARHSP1 CARM1 CARS1 CASK CASKIN1 CBLN1 CBX3 CBX5 CCDC124 CCDC6 CCT2 CCT3 CCT4 CCT5 CCT6A CCT6B CCT7 CCT8 CD200 CD81 CD99L2 CDC37 CDC42 CDH2 CDIPT CDK5 CDS2 CDV3 CEND1 CEP15 CEP170 CEP41 CFL1 CFL2 CGGBP1 CGN CHCHD1 CHCHD7 CHMP1A CHMP4B CHMP5 CHMP6 CHORDC1 CHP1 CHTOP CIRBP CISD1 CKAP4 CKAP5 CKB CKMT1A CLASP1 CLASP2 CLINT1 CLIP2 CLNS1A CLPTM1 CLTC CMAS CMC1 CNBP CNDP2 CNN3 CNP CNR1 CNRIP1 CNTFR CNTN1 CNTNAP2 COL18A1 COPA COPB1 COPB2 COPG1 COPS2 COPS3 COPS4 COPS5 COPS6 COPS7A COPS7B COPS8 COPZ1 CORO1A CORO1B CORO1C CORO2B COTL1 COX4I1 COX5A COX5B COX6A1 COX6B1 COX6C COX7A2 COX7C COXFA4 CP CPNE3 CPSF6 CPSF7 CRACD CRIP1 CRIP2 CRIPT CRKL CRMP1 CRYM CS CSDC2 CSDE1 CSE1L CSNK1A1 CSNK1D CSNK2A1 CSNK2B CSRP1 CSTB CTBP2 CTNNA1 CTNNA2 CTNNB1 CTNND1 CTNND2 CTSD CTTN CUL1 CUL2 CXADR CXCL12 CYB5A CYB5B CYB5R3 CYC1 CYCS CYFIP2 CYRIB DAD1 DAG1 DBN1 DBNL DCD DCLK1 DCP2 DCTN2 DCX DDAH1 DDAH2 DDB1 DDOST DDX1 DDX17 DDX19A DDX39B DDX3X DDX42 DDX5 DDX6 DEFB126 DEK DENR DGCR8 DHCR7 DHRS7 DHX15 DHX36 DHX38 DHX9 DIABLO DLG1 DMD DMTN DNAJA1 DNAJA2 DNAJA4 DNAJB11 DNAJB2 DNAJC5 DNAJC6 DNAJC8 DNM1 DNM1L DNM2 DNM3 DNPEP DPP3 DPP7 DPYSL2 DPYSL3 DPYSL4 DPYSL5 DRG1 DSP DSTN DYNC1H1 DYNC1I2 DYNLL1 DYNLL2 DYNLRB1 ECH1 ECHS1 EDF1 EDIL3 EEF1A1 EEF1A2 EEF1B2 EEF1D EEF1E1 EEF1G EEF2 EFHD2 EHD1 EHD2 EIF1 EIF1AX EIF2B4 EIF2B5 EIF2S1 EIF2S2 EIF2S3 EIF3A EIF3B EIF3C EIF3D EIF3E EIF3F EIF3G EIF3H EIF3I EIF3J EIF3K EIF3L EIF3M EIF4A1 EIF4A2 EIF4B EIF4E EIF4G1 EIF4G2 EIF4H EIF5 EIF5A EIF5B ELAVL1 ELAVL2 ELAVL4 ELOB ELOC EMC1 EMC2 EMC8 EMD EML4 ENAH ENO1 ENO2 ENO3 ENY2 EPB41 EPB41L1 EPB41L2 EPB41L3 EPHB2 ERC1 ERGIC1 ERH ERP29 ERP44 ETFA EWSR1 EXOC4 EZR FABP5 FABP7 FAM184B FAM32A FARP1 FARSA FARSB FASN FAU FBL FBLL1 FBXO2 FBXO21 FDPS FH FHL1 FIBP FKBP1A FKBP2 FKBP3 FKBP4 FLII FLNA FLNB FLNC FLOT1 FN3K FNBP1L FRG1 FSCN1 FSD1 FSD1L FSIP2 FUBP1 FUS FXR1 FXYD6 FXYD7 G3BP1 G3BP2 G6PD GABARAPL2 GANAB GAP43 GAPDH GART GC GDA GDAP1 GDAP1L1 GDI1 GDI2 GDPD1 GET3 GFAP GFOD1 GIT1 GJA1 GLG1 GLIPR2 GLO1 GLRX3 GLUD1 GLUL GLYR1 GNA11 GNA13 GNA14 GNAI1 GNAI2 GNAI3 GNAO1 GNAQ GNAS GNAZ GNB1 GNB2 GNG2 GNG3 GNG5 GNPDA2 GOSR2 GOT1 GOT2 GPC2 GPD2 GPHN GPI GPM6A GPM6B GPRIN1 GPS1 GPX4 GRB2 GRIP1 GSK3A GSK3B GSN GSPT1 GSPT2 GSTA3 GSTA5 GSTM1 GSTM5 GSTP1 GTF2B GTF2F2 GTF2I H1-0 H1-2 H2AC14 H2AC20 H2AZ2 H2BC12 H2BC14 H2BC21 H2BC26 H3-3A H4C1 HABP4 HACD3 HADHA HADHB HAGH HBA1 HBB HDGF HDGFL3 HDHD2 HDLBP HDX HEPACAM HGS HIBADH HINT1 HIP1 HK1 HMGA1 HMGA2 HMGB1 HMGB3 HMGCS1 HMGN1 HMGN2 HMGN4 HNRNPA0 HNRNPA1 HNRNPA2B1 HNRNPA3 HNRNPC HNRNPD HNRNPDL HNRNPF HNRNPH1 HNRNPH2 HNRNPH3 HNRNPK HNRNPL HNRNPM HNRNPR HNRNPU HNRNPUL1 HNRNPUL2 HOMER1 HP1BP3 HPCAL1 HPRT1 HRAS HRNR HSD17B10 HSD17B12 HSD17B4 HSDL1 HSP90AA1 HSP90AB1 HSP90B1 HSPA12A HSPA12B HSPA1B HSPA4 HSPA4L HSPA5 HSPA6 HSPA8 HSPA9 HSPB1 HSPD1 HSPE1 HSPH1 HTATSF1 HTRA1 HYOU1 IDH1 IDH2 IDH3A IDH3B IER5L IGF2BP1 IGHMBP2 ILF2 ILF3 IMMT IMPDH2 INA IPO5 IPO7 IPO9 IRGQ ISLR2 ISYNA1 ITGB1 ITIH2 IVNS1ABP JAK1 JAKMIP1 JAM3 JPT1 KATNA1 KATNAL2 KCTD12 KDELR1 KDM6A KHDRBS1 KHSRP KIAA0513 KIF1A KIF21A KIF21B KIF2A KIF3A KIF3B KIF5B KIF5C KIT KLC1 KLC2 KLC4 KNG1 KPLCE KPNA3 KPNB1 KPRP KRAS KRT1 KRT10 KRT14 KRT17 KRT2 KRT5 KRT6A KRT9 L1CAM LAMA1 LAMTOR5 LANCL1 LANCL2 LAP3 LASP1 LDHA LDHB LETM1 LGALS1 LIN7A LIN7C LINGO1 LLGL1 LMNA LMNB2 LONP1 LPCAT1 LRCH3 LRPAP1 LRPPRC LRRC47 LRRC59 LRRFIP1 LRRFIP2 LSAMP LSM12 LSM14A LSM14B LSM3 LTBP1 LTF LUC7L2 LUC7L3 LY6H MACROD2 MACROH2A1 MACROH2A2 MAGEA4 MAGED2 MANF MAOA MAOB MAP1A MAP1B MAP1LC3A MAP1LC3B MAP2 MAP2K2 MAP3K7 MAP4 MAP4K4 MAP6 MAP7 MAPK1 MAPRE1 MAPRE2 MAPRE3 MAPT MARCKS MARCKSL1 MARK1 MARK2 MARK3 MAT2A MATR3 MBLAC2 MBP MCCC2 MCRIP1 MCTP1 MCTS1 MDH1 MDH2 ME1 ME2 MESD MEST MFAP1 MGST1 MGST3 MIF MLEC MOB2 MORF4L2 MPC2 MPP2 MPRIP MPZL1 MRPL14 MRPL16 MRPL33 MRPL34 MRPL40 MRPL46 MRPL48 MRPL55 MRPL9 MSI2 MSN MT-ATP6 MT-CO1 MT-CO2 MT1E MT1F MTCH2 MTCL3 MTIF3 MTMR1 MTMR14 MTPN MXRA7 MYEF2 MYH10 MYH14 MYH2 MYH9 MYL1 MYL12A MYL6 MYO18A MYO1B MYO1C MYO1D MYO5A MYO5C MYO6 NAA15 NACA NAP1L1 NAP1L4 NAPA NAPB NAPG NARS1 NCAM1 NCAM2 NCDN NCKAP1 NCOA5 NCS1 NDFIP1 NDRG2 NDUFA10 NDUFA13 NDUFA5 NDUFA8 NDUFA9 NDUFAB1 NDUFB10 NDUFB3 NDUFB8 NDUFB9 NDUFS1 NDUFS3 NDUFS4 NDUFS5 NEBL NECAP1 NECTIN1 NEDD4L NEDD8 NEFL NEFM NEO1 NEURL4 NF2 NFASC NID1 NIPSNAP1 NIPSNAP2 NIPSNAP3A NLGN4Y NLN NME1 NME2 NNT NONO NOVA1 NPEPPS NPM1 NPTN NQO1 NRBP1 NRCAM NRXN1 NRXN2 NSF NSFL1C NT5C2 NTM NUCB1 NUCKS1 NUCLEOLIN NUDC NUDT21 NUDT3 NUFIP2 NUMB NUTF2 OAT OCIAD2 ODR4 OGA OLA1 OPA1 OPLAH OPTN OSTC OTUB1 OXCT1 OXSR1 P4HB PA2G4 PABPC1 PABPC4 PACS1 PACSIN2 PAFAH1B1 PAFAH1B2 PAFAH1B3 PAICS PAK2 PAK3 PALM PALM2AKAP2 PANK4 PARK7 PARP1 PCBP1 PCBP2 PCDH1 PCDH10 PCDH7 PCDH9 PCDHGB5 PCMT1 PCP4 PCYOX1 PDAP1 PDCD5 PDCD6 PDGFA PDHA1 PDHB PDIA3 PDIA6 PDLIM4 PEA15 PEBP1 PELO PEPD PFDN1 PFDN2 PFDN5 PFDN6 PFKFB2 PFKFB3 PFKL PFKM PFKP PFN1 PFN2 PGAM1 PGD PGK1 PGM1 PGM2L1 PGM3 PGPEP1 PGRMC1 PGRMC2 PHB1 PHB2 PHGDH PHPT1 PHYHIPL PIAS4 PIK3CA PIN1 PIN4 PIP4K2A PIP4K2B PIP4P2 PIP5K1A PIP5K1C PITHD1 PITPNA PITPNM1 PKM PLCB1 PLCD1 PLD3 PLEC PLEKHA7 PLP1 PLPP3 PLPPR3 PLXNA1 PLXNA4 PLXNC1 PMM2 PNP POLDIP3 POR PPA1 PPFIA2 PPFIA3 PPIA PPIB PPIP5K2 PPM1A PPM1B PPM1E PPP1CA PPP1CB PPP1CC PPP1R12A PPP1R2B PPP1R3D PPP1R9B PPP2CA PPP2R1A PPP2R2A PPP2R5D PPP2R5E PPP3CA PPP3CB PPP3R1 PPP5C PRAF2 PRDX1 PRDX2 PRDX3 PRDX4 PRDX5 PRDX6 PREP PRKACA PRKACB PRKAR2A PRKAR2B PRKCB PRKCSH PRKRA PRMT1 PRMT5 PRNP PRPF19 PRPF31 PRPH PRPS1 PRRT2 PRSS3 PRXL2A PSAT1 PSIP1 PSMA1 PSMA2 PSMA3 PSMA4 PSMA5 PSMA6 PSMA7 PSMB1 PSMB2 PSMB3 PSMB4 PSMB5 PSMB6 PSMB7 PSMC1 PSMC2 PSMC3 PSMC4 PSMC5 PSMC6 PSMD1 PSMD10 PSMD11 PSMD12 PSMD13 PSMD14 PSMD2 PSMD3 PSMD4 PSMD6 PSMD7 PSMD8 PSME1 PSMG1 PSPC1 PTBP1 PTBP2 PTGES3 PTMA PTMS PTN PTP4A1 PTPN1 PTPN11 PTPN5 PTPRS PTS PUF60 PURA PURB PYCR1 PYGB PYGM PYM1 QDPR QKI RAB10 RAB11A RAB11B RAB13 RAB14 RAB18 RAB1A RAB1B RAB21 RAB22A RAB23 RAB2A RAB35 RAB3A RAB3C RAB3D RAB3GAP1 RAB4A RAB5A RAB5B RAB5C RAB6A RAB6B RAB7A RAB8B RABEP1 RABGAP1 RAC1 RAC3 RACK1 RAD23A RAD23B RALA RAN RANBP1 RANGAP1 RAP1A RAP1B RAP1GAP RAP1GDS1 RAPH1 RARS1 RBBP4 RBIS RBM10 RBM14 RBM3 RBM39 RBM5 RBM6 RBMX RBP1 RBX1 RCN1 RCN2 RDH11 RDX REEP1 REEP2 RHOA RHOB RNH1 RNMT RO60 ROBO1 ROBO2 RPL10 RPL10A RPL11 RPL12 RPL13 RPL13A RPL14 RPL15 RPL17 RPL18 RPL18A RPL19 RPL21 RPL22 RPL22L1 RPL23 RPL23A RPL24 RPL26 RPL27 RPL27A RPL28 RPL29 RPL3 RPL30 RPL31 RPL32 RPL34 RPL35 RPL35A RPL36 RPL36A RPL37A RPL38 RPL4 RPL5 RPL6 RPL7 RPL7A RPL8 RPL9 RPLP0 RPLP1 RPLP2 RPN1 RPN2 RPP38 RPS10 RPS11 RPS12 RPS13 RPS14 RPS15 RPS15A RPS16 RPS17 RPS18 RPS19 RPS2 RPS20 RPS21 RPS23 RPS24 RPS25 RPS26 RPS27 RPS27A RPS27L RPS28 RPS29 RPS3 RPS3A RPS4X RPS5 RPS6 RPS7 RPS8 RPS9 RPSA RTCB RTN1 RTN3 RTN4 RTRAF RUFY3 RUVBL1 RUVBL2 S100A1 S100A13 S100A16 S100A6 S100B SACM1L SAE1 SAFB SARNP SART1 SBDS SBF1 SCAMP1 SCAMP5 SCARB2 SCCPDH SCD SCN7A SCRN1 SCYL2 SDC3 SDF2 SDHA SDHB SEC13 SEC22B SEC23A SEC31A SEC61B SEC62 SEC63 SELENOH SELENOI SEPHS1 SEPTIN11 SEPTIN2 SEPTIN3 SEPTIN4 SEPTIN5 SEPTIN6 SEPTIN7 SEPTIN8 SEPTIN9 SERBP1 SERF2 SERPINE2 SERPINH1 SESTD1 SET SF1 SF3A3 SF3B3 SF3B6 SFN SFPQ SFRP1 SFXN1 SFXN3 SFXN5 SGTA SH3GL2 SH3GLB1 SH3GLB2 SHMT2 SHOC2 SHROOM3 SHTN1 SKP1 SLAIN2 SLC17A6 SLC1A2 SLC1A3 SLC25A1 SLC25A11 SLC25A12 SLC25A13 SLC25A22 SLC25A3 SLC25A4 SLC25A5 SLC25A6 SLC27A1 SLC2A1 SLC39A6 SLC3A2 SLC4A4 SLIRP SMAP1 SMARCA2 SMNDC1 SMU1 SNAP25 SNAP29 SNAP91 SNCA SNCB SNCG SND1 SNPH SNRNP70 SNRPA SNRPC SNRPD1 SNRPD2 SNRPD3 SNRPE SNRPF SNRPG SNRPN SNU13 SNX2 SNX5 SOD1 SORBS1 SPARC SPATA33 SPCS2 SPCS3 SPECC1L SPIN1 SPIN2B SPIN3 SPIN4 SPINDOC SPTAN1 SPTBN1 SPTBN2 SPTBN4 SRC SRCIN1 SRGAP2 SRI SRP14 SRP68 SRP72 SRP9 SRRT SRSF1 SRSF2 SRSF3 SRSF7 SSB SSBP1 SSR4 SSRP1 ST13 STAM STAT3 STIP1 STK31 STK38 STK38L STMN1 STMN2 STRAP STT3A STT3B STX12 STX1A STX1B STX7 STXBP1 SUB1 SUCLA2 SUCLG1 SUGT1 SUMO2 SUPT16H SV2A SV2B SYN1 SYN2 SYNCRIP SYNGR3 SYNJ1 SYNPO2 SYP SYT1 SYT2 SYT5 SYT6 SYT7 TAB1 TAB2 TAB3 TAF15 TAGLN TAGLN3 TALDO1 TAOK1 TARDBP TARS1 TBC1D10B TBC1D17 TBC1D24 TBCA TBCB TCP1 TDRD6 TECR TF TFAM TFG TFRC THRAP3 THSD7A THY1 TIMM13 TIMM44 TJP1 TJP2 TJP3 TKT TLE3 TLN1 TLN2 TMA7 TMCO1 TMED10 TMED2 TMED7 TMED9 TMEFF1 TMEM258 TMEM33 TMEM35A TMEM43 TMOD2 TMOD3 TMPO TMPRSS13 TMSB10 TMSB4X TMX4 TNIK TNPO1 TNPO2 TNRC6B TOLLIP TOM1L2 TOMM20 TOMM22 TOMM40 TOMM70 TOP1 TOP3A TP53I11 TPD52 TPI1 TPM1 TPM2 TPM3 TPM4 TPP2 TPPP TPT1 TRA2A TRAP1 TRAPPC1 TRAPPC2L TRAPPC8 TRIM2 TRIM21 TRIM23 TRIM28 TRIM3 TRIO TRMT10C TRPC4AP TSC22D1 TSLIG3B TSN TTC9 TTLL11 TTN TUBA1A TUBA1B TUBA1C TUBA4A TUBB TUBB2A TUBB2B TUBB3 TUBB4A TUBB4B TUBB6 TUBB8 TUFM TWF1 TXN TXNDC12 TXNDC5 TXNRD1 TYMS U2AF1 U2AF2 UBA1 UBA52 UBAP2L UBE2D2 UBE2K UBE2L3 UBE2M UBE2N UBE2O UBE2V2 UBQLN1 UBQLN2 UBQLN4 UBXN1 UBXN4 UCHL1 UFD1 UGGT1 UGP2 UPF1 UQCC1 UQCC2 UQCR10 UQCRB UQCRC1 UQCRC2 UQCRH USO1 USP14 USP15 USP5 VAMP2 VAMP3 VANGL2 VAPA VAPB VAT1 VAT1L VBP1 VCL VCP VDAC1 VDAC2 VDAC3 VIM VPS16 VPS26B VPS28 VPS29 VPS33A VPS35 VPS45 VTA1 WARS1 WASF1 WASF3 WBP11 WDR1 WDR17 WDR37 WDR47 WDR7 WDR77 XPNPEP1 XPO1 XPO6 XPO7 XRCC5 XRCC6 YARS1 YBX1 YIF1A YKT6 YTHDF1 YWHAB YWHAE YWHAG YWHAH YWHAQ YWHAZ ZC2HC1A ZC3H15 ZNF706 ZNF785 ZRANB2
